Paper: PMC6203380 (part 3 of 4)
Source: Rummagene, which extracts columns of genes from supplementary tables. Genes are given as human symbols even where the study used another organism, and not in the table's order.

Column: pgen.1007688.s010.xls-HITPRIMARY_PHENOTYP_csv-Unnamed_9
Genes (397): AADAT, AAR2, ABCA3, ABCB7, ACBD3, ACYP1, ADA2, ADHFE1, ADI1, ADK, ADO, ADRA1A, AGK, AGL, AGPS, AHCY, ALDH4A1, ALG9, AMD1, ANAPC7, ANKRD49, AP1M1, AP2M1, ARF6, ARGLU1, ARIH1, ARPC2, ARV1, ASCC2, ASCL1, ASL, ASRGL1, ATF7IP, ATG7, ATOSA, ATP6V0E1, ATXN7L3, AUH, B4GALT7, B9D2, BAG2, BBS4, BBS9, BBX, BCAS2, BCORL1, BICC1, BLOC1S1, BLVRB, BRD7, BUB1, BUB3, BUD23, C3orf38, C5orf22, CCDC174, CCDC22, CCDC43, CCNH, CDA, CDC7, CDIP1, CDK14, CDK5, CDKAL1, CDO1, CEP104, CFAP52, CHAT, CHDH, CHLSN, CHRD, CHTF18, CLINT1, CLNS1A, CLP1, CLXN, CNBD2, CNEP1R1, CNTROB, COA1, COA5, COG2, COLEC11, COPG1, COPS3, CORIN, COX5B, CPOX, CPSF2, CRIPT, CS, CSPG4, CTNNBL1, CTSF, CUL2, CWF19L1, DARS1, DBT, DCAF1, DCTN2, DCTN4, DCTN5, DDX1, DDX31, DDX46, DEAF1, DGKE, DHRS7, DNAH7, DNAJC8, DNAL1, DPEP1, DPM1, DPY30, DPYD, DRC1, DUS2, DYNLL2, DYNLRB2, DYNLT5, ECH1, ECI1, ECPAS, EFHB, EIF2B1, EIF2B5, ELOVL6, EMC2, EMC7, EPB41L4A, ERI2, ERMP1, ERP29, ETFA, EXOC4, FAM193A, FASTKD4, FDX1, FDXR, FHOD3, FITM2, FLCN, FRRS1, FUZ, GABARAP, GBF1, GCAT, GCC1, GEMIN5, GFM1, GINS1, GLOD4, GMPPA, GNG13, GPI, GRHPR, GSTZ1, GTF2A1, GTF3A, HDLBP, HEATR3, HECA, HIBCH, HMCES, HPS4, HSD17B4, HTT, HUWE1, IBA57, IFT122, IGSF9, IKZF5, ILF2, INTS10, INTS11, IPO13, KANSL3, KAT7, KAZN, KCNMA1, KIF16B, KIF3A, KLHDC4, LAMTOR4, LRP11, LRRC20, LTAP1, LTN1, MAP2K4, MBD5, MCC, MCMBP, MCPH1, MEGF8, METTL18, MFF, MKLN1, MLX, MNAT1, MORN3, MOV10L1, MPHOSPH6, MPV17, MRGBP, MRPL10, MRPL16, MRPL19, MRPL21, MRPL22, MRPL28, MRPL33, MRPL50, MRPL54, MRPS15, MRPS26, MRPS28, MSL1, MSL3, MTAP, MTPN, MTTP, MUSK, MYLIP, MYO7A, NAA50, NCAM2, NDUFA2, NF2, NFS1, NGDN, NHP2, NME7, NOC3L, NOCT, NPRL3, NTAQ1, NUP205, OCIAD1, OGG1, PA2G4, PAH, PALS1, PANK4, PARK7, PAX6, PCDH15, PCF11, PCGF3, PCYT2, PDSS2, PDZD8, PEX11G, PGGHG, PGGT1B, PGM3, PHAF1, PI4KB, PIGU, PIKFYVE, PITRM1, PLA2G15, PLAA, PLD3, PLK4, PNN, POFUT2, POLQ, PORCN, PPCDC, PPIL2, PRDX4, PRDX5, PRMT5, PSMC2, PSMD9, PTRHD1, QRSL1, RAB14, RAB3GAP2, RBM22, RBM42, RER1, RGN, RINT1, RNF181, RPIA, RTCB, SACM1L, SAMHD1, SARDH, SARS2, SASS6, SBK1, SCAI, SCO1, SCYL1, SELENBP1, SETDB1, SF3B1, SFSWAP, SGPL1, SGSH, SLC18A3, SLC22A13, SLC25A11, SLC35A2, SLC5A7, SLC66A3, SLU7, SMC3, SMC6, SMG6, SMU1, SNAP29, SNRK, SPCS3, SPEF1, SPRTN, SRCAP, SRSF2, STX17, SUSD2, SVIP, SYT12, TAF10, TAF12, TAF8, TBCC, TBX20, TCAIM, TCF25, TECPR2, TFAP4, TFB1M, THOC5, TIMM50, TK2, TM9SF3, TMEM167A, TMEM179, TMEM18, TMEM184B, TMEM198, TMEM214, TMEM222, TMEM43, TMEM53, TMEM64, TMPRSS15, TMTC2, TNK2, TONSL, TRAPPC11, TRAPPC4, TRAPPC6B, TRMT44, TRMT6, TRPT1, TSC2, TSN, TTN, TUBGCP2, TWSG1, TYMS, UBA52, UBE2G1, UBE4A, UBLCP1, UBXN1, UBXN6, UBXN7, UFC1, USP14, VAMP7, VPS13D, VPS25, VPS29, VPS33A, VPS35L, WARS2, WDHD1, WDR55, WDR70, WDR91, WNT4, WWOX, XDH, XPR1, YME1L1, YPEL5, ZMAT5, ZMPSTE24, ZNF800, ZNFX1, ZNHIT1, ZW10

Column: pgen.1007688.s010.xls-HITPRIMARY_PHENOTYP_csv-Unnamed_10
Genes (363): AADAT, ABCB7, ABHD12, ACBD3, ACER2, ACYP1, ADHFE1, ADI1, ADK, ADO, AGK, AGL, AGPS, AHCY, ALDH4A1, ALG9, ANAPC7, ANKRD49, AP1M1, AP2M1, ARF6, ARIH1, ARMC5, ARMC7, ARPC2, ARV1, ASCC2, ASL, ASRGL1, ATG7, ATG9B, ATOH8, AUH, B4GALT7, B9D2, BAG2, BBS4, BBS9, BBX, BCAS2, BICC1, BLVRB, BRD7, BSCL2, BUB1, BUB3, BUD23, CCDC22, CCDC43, CCNH, CDA, CDC7, CDK14, CDK20, CDK5, CDKAL1, CDO1, CFAP52, CHAT, CHD1, CHDH, CHRD, CHTF18, CLNS1A, CLP1, CLTC, CNEP1R1, CNTROB, COG2, COPS3, CORIN, COX5B, CPOX, CPSF2, CRIPT, CSPG4, CTNNBL1, CTSF, CUL2, CWF19L1, CYB5A, DARS1, DAXX, DBT, DCAF1, DCTN2, DCTN4, DCTN5, DDX1, DDX31, DDX46, DEAF1, DGKE, DHRS7, DNAI4, DNAJC8, DPEP1, DPM1, DPY30, DPYD, DUS2, DYNLL2, DYNLRB2, DYNLT2B, ECH1, ECI1, EFHB, EIF2B1, EIF2B5, ELOVL6, EMC2, EMX2, EP400, EPB41L4A, ERI2, ERMP1, ERP29, ETFA, EVI5, EXOC4, FAM50A, FASTKD4, FAT1, FDX1, FDXR, FHOD3, FITM2, FKBP6, FLCN, FRRS1, FUZ, GABARAP, GALT, GBF1, GCAT, GCC1, GEMIN5, GFM1, GINS1, GLOD4, GMPPA, GNG13, GOLGA4, GPR158, GSTZ1, GTF2A1, H3-3B, HDLBP, HEATR3, HECA, HIBCH, HPS4, HSD17B4, HTRA2, HTT, HUWE1, IFT122, IKZF5, ILF2, INTS10, INTS11, IPO13, IPO5, KAT7, KCNMA1, KCNT1, KIF3A, KLHDC4, LMX1A, LRP11, LRRC20, LTN1, MAP2K4, MBD5, MCPH1, MEGF8, MKLN1, MLX, MMADHC, MNAT1, MORN3, MOV10L1, MPHOSPH6, MPV17, MROH1, MRPL10, MRPL16, MRPL19, MRPL21, MRPL22, MRPL28, MRPL33, MRPL50, MRPL54, MRPS15, MRPS16, MRPS26, MRPS28, MRPS6, MTAP, MTMR12, MTPN, MTTP, MUSK, MYLIP, MYO7A, NAA50, NDUFA2, NF2, NFS1, NGDN, NHP2, NME7, NOC3L, NOCT, NPRL3, NTAQ1, NUP205, OCIAD1, OGG1, PA2G4, PAH, PALS1, PANK4, PARK7, PARP16, PAX6, PCDH15, PCF11, PCGF3, PCYT2, PDSS2, PGGHG, PGGT1B, PGM3, PI4KB, PIGQ, PIGU, PIK3C2A, PIKFYVE, PITRM1, PLAA, PLK4, PNN, POFUT2, POLQ, PORCN, PPCDC, PPIL2, PRDX4, PRDX5, PRMT5, PSMC2, PSMD9, PTPN4, QRSL1, RAB14, RAB3GAP2, RBM22, RER1, RGN, RINT1, RNF181, RPIA, RSBN1, SACM1L, SAMHD1, SARDH, SARS2, SASS6, SCAI, SCMH1, SCO1, SCYL1, SETDB1, SF3B1, SFSWAP, SGPL1, SGSH, SLC18A3, SLC25A11, SLC25A51, SLC31A2, SLC35A2, SLC35A5, SLC5A7, SLU7, SMC3, SMC6, SMG6, SMU1, SNAP29, SNRK, SRSF2, STX17, SUCLG2, SUSD2, SYT12, TAF12, TAF8, TARS1, TBCC, TBX20, TCF25, TECPR2, TFB1M, THOC5, TIMM50, TK2, TM9SF3, TMEM167A, TMEM179, TMEM18, TMEM183A, TMEM214, TMEM222, TMEM43, TMEM47, TMEM53, TMEM64, TMTC2, TNK2, TONSL, TRAPPC4, TRAPPC6B, TRMT6, TRPT1, TSC2, TSN, TTC7A, TUBGCP2, TWSG1, TYMS, UBASH3B, UBE2G1, UBE4A, UBLCP1, UBXN1, UBXN6, UBXN7, UFC1, USP14, VAMP7, VPS25, VPS29, VPS33A, WARS2, WDHD1, WDR55, WDR70, WDR91, WNT4, WWOX, XDH, XPR1, YME1L1, YPEL5, ZFR, ZMAT5, ZMPSTE24, ZNFX1, ZNHIT1, ZW10

Column: pgen.1007688.s012.xlsx-Top_100_TSOS_scoring_genes-Supplementary_table_S4_Top_100_human_seed_ortholog_candidate_genes_with_maximum_differential_expression_scores_in_human_tumors
Caption: all human cancers assayed as compared to their respective normal tissue controls (Fig 3A, **S4 Table**)  Top 100 human seed ortholog candidate genes with maximum differential expression scores in human tumors.Table contains the list of 100 human seed ortholog genes to our primary direct fly hits with the highest TSOS scores. If more than one probe set is available on the Affymetrix chip, the direction is divided by the number of probe sets for this gene (even when multiple probe sets per gene are present on the chip). "ss1" (Sample Set number 1 (column O) = normal Tissue), "ss2" (Sample Set 2 (column P) = tumor tissue). Direction value of the gene divided by the number of probe sets indicates the extent of down-regulation (beige) or upregulation in tumors as compared to the corresponding normal tissue of the same organ.(XLSX)  Click here for additional data file
Genes (99): ABCA3, ADD1, ADHFE1, ADRA1A, AGL, ALG9, ARHGAP17, ARL6IP5, AUH, BCAS2, BLVRB, BNIP2, CCND2, CDA, CDIP1, CDO1, CHKB, CHRD, COLEC11, CRY2, CTSF, CYB5A, CYB5R3, DAB2, DCUN1D4, DPYD, DRC1, DUSP7, DYNLRB2, ECH1, EFHD1, EIF1, EIF4EBP2, ELMO1, EPB41L3, EPC1, FDX1, FUZ, GABARAP, H3-3B, HECA, HIBCH, HMGCL, HSD17B4, ITPR1, MAF, MAP2K4, MCC, MKNK2, MPDZ, MRPL54, MTMR10, NEGR1, NR4A2, PABIR1, PACSIN2, PALS1, PCF11, PEX11G, PGM1, PLEKHH2, PRDX5, PTGDR, PTPN4, RASSF9, RBM5, RGN, RPL36AL, RSBN1, RXRA, SACM1L, SAMHD1, SELENBP1, SIK2, SLC25A25, SLC66A3, SLC7A2, SLC7A3, SLU7, SMG6, SNRK, SSBP3, SUCLG2, TCF7L2, TECPR2, TK2, TMEM47, TRAPPC6B, TSHZ3, TSPAN6, TTC7B, UBE4A, UBR2, VAMP2, VPS13D, WDR91, YPEL5, ZDHHC3, ZNF423

Column: pgen.1007688.s013.xlsx-FinalTable-Unnamed_3
Caption: or above, specifically in the presence of constitutively activated dRasV12 (Fig 3B and 3C; **S5 Table**)  Secondary screen for 100 top ranking hits.Summary of secondary RNAi screen results in the fly, preselected based on the top 100 primary hits of gene found to be downregulated in multiple human tumors (see also S4 Table). Yellow highlighted lines were observed to result in enhanced tumorigenesis in the primary screen (see S2 Table). Grey highlighted genes indicate those where the average score was less than 0.75.(XLSX)  Click here for additional data file
Genes (95): ABCA3, ADD1, ADHFE1, ADRA1A, AGL, ALG9, ARL6IP5, AUH, BCAS2, BLVRB, BNIP2, CCND2, CDA, CDIP1, CDO1, CHKB, CHRD, COLEC11, CRY2, CTSF, CYB5A, CYB5R3, DAB2, DCUN1D4, DPYD, DRC1, DUSP7, DYNLRB2, ECH1, EFHD1, EIF1, EIF4EBP2, ELMO1, EPB41L3, EPC1, FDX1, FUZ, GABARAP, H3-3B, HECA, HIBCH, HMGCL, HSD17B4, ITPR1, MAF, MAP2K4, MCC, MKNK2, MPDZ, MRPL54, MTMR10, NEGR1, NR4A2, PABIR1, PACSIN2, PALS1, PCF11, PEX11G, PGM1, PLEKHH2, PRDX5, PTGDR, PTPN4, RASSF9, RBM5, RGN, RPL36AL, RSBN1, RXRA, SACM1L, SAMHD1, SELENBP1, SIK2, SLC25A25, SLC66A3, SLC7A3, SLU7, SMG6, SNRK, SSBP3, SUCLG2, TCF7L2, TECPR2, TK2, TMEM47, TRAPPC6B, TSHZ3, TTC7B, UBE4A, UBR2, VAMP2, VPS13D, WDR91, YPEL1, ZDHHC3

Column: pgen.1007688.s011.xls-Pivot_NormalRef-Supplementary_table_S3_Differential_expression_of_human_seed_ortholog_candidate_genes_in_human_tumors; pgen.1007688.s011.xls-allHitDiffExpressed_20100423-Unnamed_3
Caption: the corresponding human orthologs in multiple tumors and matched normal tissues of 3351 patients (**S3 Table**)  Differential expression of human seed orthologs in human tumors.Table S3-0: Differential expression of human seed ortholog candidate genes in human tumors. Table S3-0 contains the direction scores (higher expression in Tumor +1, higher in Normal Tissue -1) which are the basis for the TSOS for all human genes that are seed orthologs to our primary direct fly hits. If more than one probeSet is available on the Affymetrix chip, the direction is divided by the number of probe sets for this gene (even when multiple probe sets per gene are present on the chip). "ss1" (Sample set number 1 (column O) = normal Tissue), "ss2" (Sample Set 2 (column P) = tumor tissue). Direction value of the gene divided by the number of probe sets indicates the extent of down-regulation (beige) or upregulation in tumors as compared to the corresponding normal tissue of the same organ.Table S3-1: Gene probes and tissues used for differential expression analysis of human seed ortholog candidate genes in human tumors. List of genes with full gene symbols (symbol), names of genes (geneName) with their respective chromosomal localization (localization) and ENSEMBL gene IDs (ensemblGene). Probes that show cross-hybridisation (crossHyb) have not been included in the analysis. Column ss1 shows a list of normal human tissues and ss2-coressponding matching tumor tissues used for the differential expression analysis. Number of probes for each gene present on the chip is given in column K.(XLS)  Click here for additional data file
Genes (593): AADAT, AAR2, ABCA3, ABCB7, ABCD2, ABHD12, ABHD3, ACBD3, ACTL6B, ACTN1, ACYP1, ADD1, ADHFE1, ADI1, ADISSP, ADK, ADO, ADRA1A, AFG3L2, AGAP1, AGK, AGL, AGPS, AHCY, AKAP13, AKR1B1, ALDH4A1, ALDOA, ALG9, ALS2, AMD1, ANAPC7, ANKRD49, AP1B1, AP1G1, AP1M1, AP2M1, ARF6, ARHGAP17, ARIH1, ARL5B, ARL6IP5, ARPC2, ARPP19, ARV1, ASCC2, ASCL1, ASL, ASRGL1, ATAT1, ATF7IP, ATG7, ATG9A, ATOSA, ATP6V0A1, ATP7A, ATXN2, AUH, B4GALT7, BAG2, BBS4, BBS9, BBX, BCAS2, BCAT1, BCORL1, BICC1, BICD1, BLOC1S1, BLVRB, BMP2K, BNIP2, BRD7, BTBD10, BTBD3, BTF3L4, BUB1, BUB3, BUD23, C3orf38, C5orf22, C6orf136, CAPN9, CARHSP1, CASP7, CCDC174, CCDC22, CCDC43, CCND2, CCNG2, CCNH, CDA, CDIP1, CDK14, CDK5, CDKAL1, CDO1, CEP104, CEP135, CFAP52, CHAT, CHD2, CHIC2, CHKB, CHRD, CHTF18, CIB2, CLINT1, CLNS1A, CLP1, CLSTN2, CLTC, CLXN, CNTNAP2, CNTROB, COG2, COLEC11, COPG1, COPS3, CORIN, CORO1B, COX5B, CPOX, CPSF2, CRIPT, CRY2, CS, CSPG4, CTNNA2, CTNNBL1, CTSF, CUL2, CWF19L1, CYB5A, CYB5R3, CYP3A4, DAB2, DARS1, DAXX, DBT, DCC, DCTN2, DCTN4, DCTN5, DCUN1D4, DDX1, DDX31, DDX46, DEAF1, DGKE, DHRS7, DIP2C, DNAH7, DNAJC8, DNAL1, DPEP1, DPM1, DPYD, DRC1, DSCAML1, DTNA, DTNB, DUS2, DUSP7, DYNLRB2, ECH1, ECI1, ECPAS, EFHD1, EHMT2, EIF1, EIF2B1, EIF2B5, EIF4EBP2, ELMO1, ELOB, ELOVL6, EMC2, EMC7, EMX1, EMX2, EPB41L3, EPB41L4A, EPC1, EPS15L1, ERI2, ERMP1, ERP29, ETFA, EVI5L, EXOC4, FAM13C, FAM193A, FAM50A, FASTKD4, FDX1, FDXR, FHOD3, FITM2, FLCN, FOXB1, FRRS1, FUZ, GABARAP, GAK, GALNT1, GBF1, GCAT, GCC1, GEMIN5, GFM1, GINS1, GIPC1, GLOD4, GMPPA, GNG13, GPI, GPR158, GSTZ1, GTF2A1, GUCY2F, H1-5, H2AZ1, H2AZ2, H3-3A, H3-3B, HDLBP, HEATR3, HECA, HIBCH, HIP1R, HMCES, HMGCL, HNRNPL, HPS4, HSD17B4, HSPA4L, HTRA2, HTT, HUWE1, IBA57, IFT122, IGSF9, IKZF5, ILF2, ING2, INTS10, INTS11, IPO13, IPO5, ITPR1, KAT7, KCNH5, KCNJ12, KCNMA1, KCNT2, KIAA0319, KIF16B, KIF3A, KLHDC4, KPNA3, LAMP1, LMX1A, LMX1B, LRP11, LRRC20, LRRN2, LTAP1, LTN1, LUC7L, MAF, MAP2K4, MBD2, MBD5, MBOAT2, MCC, MCMBP, MCPH1, MEF2A, MEGF8, METTL18, MFF, MKLN1, MKNK2, MLX, MNAT1, MOGAT2, MON1A, MORN3, MOV10L1, MPDZ, MPHOSPH6, MPV17, MRGBP, MRPL10, MRPL16, MRPL19, MRPL21, MRPL22, MRPL28, MRPL33, MRPL50, MRPL54, MRPS15, MRPS26, MRPS28, MSL1, MSL3, MTAP, MTF2, MTMR10, MTPN, MTTP, MUSK, MYH10, MYLIP, NAA50, NAP1L1, NCAM2, NDUFA2, NEGR1, NEUROG2, NF2, NFS1, NGDN, NHP2, NME7, NOC3L, NOCT, NOS1, NPRL3, NR4A2, NRCAM, NRXN3, NTAQ1, NUP205, OCIAD1, OGG1, OSBPL8, OXCT1, PA2G4, PABIR1, PACSIN2, PAH, PALS1, PANK4, PAPOLA, PAX3, PAX6, PBX1, PCBP3, PCF11, PCGF3, PCK2, PCYT2, PDE1C, PDSS2, PDZD8, PEX11G, PGGHG, PGGT1B, PGM1, PGM3, PHAF1, PHLDB1, PI4KB, PIGU, PIK3C2A, PIK3C2B, PIKFYVE, PITRM1, PIWIL1, PLA2G12A, PLAA, PLD2, PLD3, PLEKHH2, PLG, PLIN3, PLK4, PLXDC2, PNN, POFUT2, POLQ, PORCN, PPCDC, PPEF2, PPIL2, PPM1B, PPM1E, PPP3CA, PPP4R3A, PPP6R1, PRDX4, PRDX5, PRKAR2A, PRKCD, PRMT5, PRPS1, PSEN2, PSMC2, PSMD9, PTGDR, PTK2, PTPN4, PTPRCAP, QRSL1, RAB14, RAB3GAP2, RAB4A, RAB8A, RANBP2, RAPH1, RASSF9, RBM10, RBM22, RBM5, REEP2, RER1, RGN, RIC8B, RINT1, RNF115, RNF13, ROBO2, RPIA, RPL36AL, RPLP1, RPP25L, RPS3A, RPSA, RSBN1, RTCB, RUFY3, RXRA, SACM1L, SAMHD1, SARDH, SARS2, SASS6, SBK1, SCAI, SCMH1, SCO1, SCYL1, SEC14L1, SEC14L2, SELENBP1, SERHL2, SETDB1, SF3B1, SFSWAP, SGCD, SGPL1, SGSH, SH3GL1, SIK2, SLC18A3, SLC25A11, SLC25A15, SLC25A25, SLC25A51, SLC35A2, SLC5A7, SLC66A3, SLC7A2, SLC7A3, SLU7, SMC3, SMC6, SMG6, SMPDL3B, SMU1, SNAP29, SNRK, SNTB1, SPAG9, SPCS3, SPRED1, SPRTN, SRCAP, SREBF1, SRSF2, SSBP3, STARD3, STMN1, STX17, SUCLG2, SUSD2, SYT12, TACR3, TAF10, TAF12, TAF8, TAOK1, TARS1, TBC1D22B, TBCC, TBK1, TCAIM, TCF25, TCF7L2, TEC, TECPR2, TFAP2A, TFAP4, TFB1M, THOC5, TIMP2, TK2, TLE3, TM9SF3, TMEM167A, TMEM179, TMEM18, TMEM183A, TMEM184B, TMEM222, TMEM43, TMEM47, TMEM53, TMEM64, TMPRSS15, TMTC2, TNK2, TNPO1, TNS3, TONSL, TOX, TRA2A, TRAPPC4, TRAPPC6B, TRIM3, TRMT44, TRMT6, TRPT1, TSC2, TSHZ3, TSN, TSPAN6, TTC7B, TTN, TUBGCP2, TYMS, UBA52, UBASH3B, UBE2A, UBE2G1, UBE2L3, UBE2R2, UBE4A, UBLCP1, UBQLN1, UBR2, UBXN6, UBXN7, UFC1, UGT2B4, UNC5B, USP12, USP14, USP20, VAMP2, VAMP7, VAV2, VEGFC, VPS13D, VPS25, VPS29, VPS33A, WARS2, WDHD1, WDR55, WDR70, WDR91, WNT4, WTIP, WWOX, XDH, XPR1, YME1L1, YPEL5, ZDHHC3, ZFR2, ZMAT5, ZMPSTE24, ZMYM4, ZNF207, ZNF423, ZNF800, ZNFX1, ZNHIT1, ZW10

Column: pgen.1007688.s011.xls-allHitDiffExpressed_20100423-Unnamed_6
Genes (599): AADAT, AAR2, ABCA3, ABCB7, ABCD2, ABHD12, ABHD3, ACBD3, ACTL6B, ACTN1, ACYP1, ADD1, ADHFE1, ADI1, ADISSP, ADK, ADO, ADRA1A, AFG3L2, AGAP1, AGK, AGL, AGPS, AHCY, AKAP13, AKR1B1, ALDH4A1, ALDOA, ALG9, ALS2, AMD1, ANAPC7, ANKRD49, AP1B1, AP1G1, AP1M1, AP2M1, ARF6, ARHGAP17, ARIH1, ARL5B, ARL6IP5, ARPC2, ARPP19, ARV1, ASCC2, ASCL1, ASRGL1, ATF7IP, ATG7, ATG9A, ATOSA, ATP6V0A1, ATP7A, ATXN2, AUH, B4GALT7, B9D2, BAG2, BBS4, BBS9, BBX, BCAS2, BCAT1, BCORL1, BICC1, BICD1, BLOC1S1, BLVRB, BMP2K, BNIP2, BRD7, BTBD10, BTBD3, BTF3L4, BUB1, BUB3, BUD23, C3orf38, C5orf22, CAPN9, CARHSP1, CASP7, CCDC174, CCDC22, CCDC43, CCND2, CCNG2, CCNH, CDA, CDIP1, CDK14, CDK5, CDKAL1, CDO1, CEP104, CEP135, CFAP52, CHAT, CHD2, CHIC2, CHLSN, CHRD, CHTF18, CIB2, CLINT1, CLNS1A, CLP1, CLSTN2, CLTC, CLXN, CNTNAP2, CNTROB, COA5, COG2, COLEC11, COPG1, COPS3, CORIN, CORO1B, COX5B, CPOX, CPSF2, CPT1B, CRIPT, CRY2, CS, CSPG4, CTNNA2, CTNNBL1, CTSF, CUL2, CWF19L1, CYB5A, CYB5R3, CYP3A4, DAB2, DARS1, DBT, DCC, DCTN2, DCTN4, DCTN5, DCUN1D4, DDX1, DDX31, DDX46, DEAF1, DGKE, DHRS7, DIP2C, DNAH7, DNAJC8, DNAL1, DPEP1, DPM1, DPYD, DRC1, DSCAML1, DTNA, DTNB, DUS2, DUSP7, DYNLRB2, ECH1, ECI1, ECPAS, EFHD1, EIF1, EIF2B1, EIF2B5, EIF4EBP2, ELMO1, ELOB, ELOVL6, EMC2, EMC7, EMX1, EMX2, EPB41L3, EPB41L4A, EPC1, EPS15L1, ERI2, ERMP1, ERP29, ETFA, EVI5L, EXOC4, FAM13C, FAM193A, FAM50A, FASTKD4, FAT1, FDX1, FDXR, FHOD3, FITM2, FLCN, FOXB1, FRRS1, FUZ, GABARAP, GAK, GALNT1, GBF1, GCAT, GCC1, GEMIN5, GFM1, GINS1, GIPC1, GLOD4, GMPPA, GNG13, GPI, GPR158, GSTZ1, GTF2A1, GUCY2F, H1-5, H2AZ1, H2AZ2, HDLBP, HEATR3, HECA, HIBCH, HIP1R, HMCES, HMGCL, HNRNPL, HPS4, HSD17B4, HSPA4L, HTRA2, HTT, HUWE1, IBA57, IFT122, IGSF9, IKZF5, ILF2, ING2, INTS10, INTS11, IPO13, IPO5, IST1, ITPR1, KANSL3, KAT7, KAZN, KCNH5, KCNJ12, KCNMA1, KCNT2, KIAA0319, KIF16B, KIF3A, KLHDC4, KMT2D, KPNA3, LAMP1, LAMTOR4, LMX1A, LMX1B, LRP11, LRRC20, LRRN2, LTAP1, LTN1, LUC7L, MAF, MAP2K4, MBD2, MBD5, MBOAT2, MCC, MCMBP, MCPH1, MEF2A, MEGF8, METTL18, MFF, MKLN1, MKNK2, MLX, MNAT1, MOGAT2, MON1A, MORN3, MOV10L1, MPDZ, MPHOSPH6, MPV17, MRGBP, MROH1, MRPL10, MRPL16, MRPL19, MRPL21, MRPL22, MRPL28, MRPL50, MRPL54, MRPS15, MRPS26, MRPS28, MSL1, MSL3, MTAP, MTF2, MTMR10, MTPN, MTTP, MUSK, MYH10, MYLIP, NAA50, NAP1L1, NCAM2, NDUFA2, NEGR1, NEUROG2, NF2, NGDN, NHP2, NME7, NOC3L, NOCT, NOS1, NPRL3, NR4A2, NRCAM, NRXN3, NTAQ1, NUP205, OCIAD1, OGG1, OSBPL8, OXCT1, PA2G4, PABIR1, PACSIN2, PAH, PALS1, PANK4, PAPOLA, PATL1, PAX3, PAX6, PBX1, PCBP3, PCF11, PCGF3, PCK2, PCYT2, PDE1C, PDSS2, PDZD8, PEX11G, PGGHG, PGGT1B, PGM1, PGM3, PHAF1, PHLDB1, PI4KB, PIGU, PIK3C2A, PIK3C2B, PIKFYVE, PITRM1, PIWIL1, PLA2G12A, PLAA, PLD2, PLD3, PLEKHH2, PLG, PLIN3, PLK4, PLXDC2, PNN, POFUT2, POLQ, PORCN, PPCDC, PPEF2, PPIL2, PPM1B, PPM1E, PPP3CA, PPP4R3A, PPP6R1, PRDX4, PRDX5, PRKAR2A, PRKCD, PRMT5, PRPS1, PSEN2, PSMC2, PSMD9, PTGDR, PTK2, PTPN4, PTRHD1, QRSL1, RAB14, RAB3GAP2, RAB4A, RAB8A, RANBP2, RAPH1, RASSF9, RBM10, RBM22, RBM42, RBM5, REEP2, RER1, RGN, RIC8B, RINT1, RNF13, RNF181, ROBO2, RPIA, RPL36AL, RPLP1, RPP25L, RPS3A, RPSA, RSBN1, RTCB, RUFY3, RXRA, SACM1L, SAMHD1, SARDH, SARS2, SASS6, SBK1, SCAI, SCMH1, SCO1, SCYL1, SEC14L1, SEC14L2, SELENBP1, SERHL2, SETDB1, SF3B1, SFSWAP, SGCD, SGPL1, SGSH, SH3GL1, SIK2, SLC18A3, SLC25A11, SLC25A15, SLC25A25, SLC25A51, SLC35A2, SLC5A7, SLC66A3, SLC7A2, SLC7A3, SLU7, SMC3, SMC6, SMG6, SMPDL3B, SMU1, SNAP29, SNRK, SNTB1, SPAG9, SPCS3, SPRED1, SPRTN, SRCAP, SREBF1, SRSF2, SSBP3, STARD3, STMN1, STX17, SUCLG2, SUSD2, SVIP, SYT12, TACR3, TAF10, TAF12, TAF8, TAOK1, TARS1, TBC1D22B, TBCC, TBK1, TCAIM, TCF25, TCF7L2, TEC, TECPR2, TFAP2A, TFAP4, TFB1M, THOC5, TIMP2, TK2, TLE3, TM9SF3, TMEM167A, TMEM18, TMEM183A, TMEM184B, TMEM198, TMEM214, TMEM222, TMEM43, TMEM47, TMEM53, TMEM64, TMPRSS15, TMTC2, TNK2, TNPO1, TNS3, TONSL, TOX, TRA2A, TRAPPC11, TRAPPC4, TRAPPC6B, TRIM3, TRMT44, TRMT6, TRPT1, TSC2, TSHZ3, TSN, TSPAN6, TTC7B, TTN, TUBGCP2, TYMS, UBASH3B, UBE2A, UBE2G1, UBE2L3, UBE2R2, UBE4A, UBLCP1, UBQLN1, UBR2, UBXN1, UBXN6, UBXN7, UFC1, UGT2B4, UNC5B, USP12, USP14, USP20, VAMP7, VAV2, VEGFC, VPS13D, VPS25, VPS29, VPS33A, VPS35L, WARS2, WDHD1, WDR55, WDR70, WDR91, WNT4, WTIP, WWOX, XDH, XPR1, YME1L1, YPEL5, ZDHHC3, ZFR2, ZMAT5, ZMPSTE24, ZMYM4, ZNF207, ZNF423, ZNF800, ZNFX1, ZNHIT1, ZW10

Column: pgen.1007688.s015.xls-HSA_SEED_BP_list-Supplementary_table_S7-0_Human_seed_orthologs_and_binding_partners
Caption: partners for both the primary fly hits (S6 Table) and their conserved human orthologs (**S7 Table**)  Significantly enriched human GO terms.GO enrichment analysis for human seed orthologs and inparalog candidate genes without and with binding partners (+BP). Tables S7-0 and S7-1. All human seed ortholog and inparalog candidate genes (HIT_ENSG and HIT_GENE SYMBOL) with corresponding binding partners defined in BioGrid v8.0 (BioGrid_ENSG and BioGrid_GENE SYMBOL). Binding partners were only added when protein-protein interactions were assigned to at least two human candidate genes. Tables S7-2 to S7-13. Significantly enriched GO terms with p≤0.05 analyzed for human seed orthologs and inparalog candidate genes with and without binding partners (+BP) in the 3 GO domains Biological process (GOBP), Molecular function (GOMF) and Cellular Component (GOCC).Table S7-0. Human seed orthologs and binding partners, Sheet label: HSA.SEED+BP list. Table S7-1. Human inparalogs and binding partners, Sheet label: HSA.INPARALOG+BP list. Table S7-2: Gene ontology enrichment analysis Biological Process (Human Seed Orthologs), Sheet label: GOBP.HSA.SEED. Table S7-3. Gene ontology enrichment analysis Biological Process (Human Seed Orthologs + Binding Partners), Sheet label: GOBP.HSA.SEED+BP. Table S7-4. Gene ontology enrichment analysis Biological Process (Human Inparalogs), Sheet label: GOBP.HSA.INPARALOG. Table S7-5. Gene ontology enrichment analysis Biological Process (Human Inparalogs + Binding Partner), Sheet label: GOBP.HSA.INPARALOG+BP. Table S7-6. Gene ontology enrichment analysis Molecular Function (Human Seed Orthologs), Sheet label: GOMF.HSA.SEED. Table S7-7. Gene ontology enrichment analysis Molecular Function (Human Seed Orthologs + Binding Partners), Sheet label: GOMF.HSA.SEED+BP. Table S7-8. Gene ontology enrichment analysis Molecular Function (Human Inparalogs), Sheet label: GOMF.HSA.INPARALOG. Table S7-9. Gene ontology enrichment analysis Molecular Function (Human Inparalogs + Binding Partner), Sheet label: GOMF.HSA.INPARALOG+BP. Table S7-10. Gene ontology enrichment analysis Cellular Component (Human Seed Orthologs), Sheet label: GOCC.HSA.SEED. Table S7-11. Gene ontology enrichment analysis Cellular Component (Human Seed Orthologs + Binding Partners), Sheet label: GOCC.HSA.SEED+BP. Table S7-12. Gene ontology enrichment analysis Cellular Component (Human Inparalogs), Sheet label: GOCC.HSA.INPARALOG. Table 7–13. Gene ontology enrichment analysis Cellular Component (Human Inparalogs + Binding Partner), Sheet label: GOCC.HSA.INPARALOG+BP.(XLS)  Click here for additional data file
Genes (623): AADAT, AAR2, ABCA3, ABCB7, ABCD2, ABHD12, ABHD3, ACBD3, ACER2, ACTL6B, ACTN1, ACYP1, ADD1, ADHFE1, ADI1, ADISSP, ADK, ADO, ADRA1A, AFG3L2, AGAP1, AGK, AGL, AGPS, AHCY, AKAP13, AKR1B1, ALDH4A1, ALDOA, ALG9, ALS2, AMD1, ANAPC7, ANKRD49, AP1B1, AP1G1, AP1M1, AP2M1, ARF6, ARGLU1, ARHGAP17, ARIH1, ARL5B, ARL6IP5, ARPC2, ARPP19, ARV1, ASCC2, ASCL1, ASRGL1, ATAT1, ATF7IP, ATG7, ATG9A, ATOSA, ATP6V0A1, ATP7A, ATXN2, ATXN7L3, AUH, B4GALT7, B9D2, BAG2, BBS4, BBS9, BBX, BCAS2, BCAT1, BCORL1, BICC1, BICD1, BLOC1S1, BLVRB, BMP2K, BNIP2, BRD7, BRSK1, BTBD10, BTBD3, BTF3L4, BUB1, BUB3, BUD23, C3orf38, C5orf22, C6orf136, CAPN9, CARHSP1, CASP7, CCDC174, CCDC22, CCDC43, CCND2, CCNG2, CCNH, CDA, CDIP1, CDK14, CDK5, CDKAL1, CDO1, CEP104, CEP135, CFAP52, CHAT, CHD2, CHIC2, CHLSN, CHRD, CHTF18, CIB2, CLINT1, CLNS1A, CLP1, CLSTN2, CLTC, CLXN, CNEP1R1, CNTNAP2, CNTROB, COA5, COG2, COLEC11, COPG1, COPS3, CORIN, CORO1B, COX5B, CPOX, CPSF2, CPT1B, CRIPT, CRY2, CS, CSPG4, CTNNA2, CTNNBL1, CTSF, CUL2, CWF19L1, CYB5A, CYB5R3, CYP3A4, DAB2, DARS1, DAXX, DBT, DCAF1, DCC, DCTN2, DCTN4, DCTN5, DCUN1D4, DDX1, DDX31, DDX46, DEAF1, DGKE, DHH, DHRS7, DIP2C, DNAH7, DNAJC8, DNAL1, DPEP1, DPM1, DPYD, DRC1, DSCAML1, DTNA, DTNB, DUS2, DUSP7, DYNLRB2, DYNLT5, ECH1, ECI1, ECPAS, EFHD1, EHMT2, EIF1, EIF2B1, EIF2B5, EIF4EBP2, ELMO1, ELOB, ELOVL6, EMC2, EMC7, EMX1, EMX2, EPB41L3, EPB41L4A, EPC1, EPS15L1, ERI2, ERMP1, ERP29, ETFA, EVI5L, EXOC4, FAM13C, FAM151B, FAM193A, FAM50A, FASTKD4, FAT1, FDX1, FDXR, FHOD3, FITM2, FKBP6, FLCN, FOXB1, FRRS1, FUZ, GABARAP, GAK, GALNT1, GBF1, GCAT, GCC1, GEMIN5, GFM1, GINS1, GIPC1, GLOD4, GMPPA, GNG13, GPI, GPR158, GSTZ1, GTF2A1, GTF3A, GUCY2F, H1-5, H2AZ1, H2AZ2, H3-3A, H3-3B, HDLBP, HEATR3, HECA, HIBCH, HIP1R, HMCES, HMGCL, HNRNPL, HPS4, HSD17B4, HSPA4L, HTRA2, HTT, HUWE1, IBA57, IFT122, IGSF9, IKZF5, ILF2, ING2, INTS10, INTS11, IPO13, IPO5, IST1, ITPR1, KANSL3, KAT7, KAZN, KCNH5, KCNJ12, KCNMA1, KCNT2, KIAA0319, KIF16B, KIF3A, KLHDC4, KMT2D, KPNA3, LAMP1, LAMTOR4, LMX1A, LMX1B, LRP11, LRRC20, LRRN2, LTAP1, LTN1, LUC7L, MAF, MAP2K4, MBD2, MBD5, MBOAT2, MCC, MCMBP, MCPH1, MEF2A, MEGF8, METTL18, MFF, MKLN1, MKNK2, MLX, MNAT1, MOGAT2, MON1A, MORN3, MOV10L1, MPDZ, MPHOSPH6, MPV17, MRGBP, MROH1, MRPL10, MRPL16, MRPL19, MRPL21, MRPL22, MRPL28, MRPL50, MRPL54, MRPS15, MRPS26, MRPS28, MSL1, MSL3, MTAP, MTF2, MTMR10, MTPN, MTTP, MUSK, MYH10, MYLIP, MYO7A, NAA50, NAP1L1, NCAM2, NDUFA2, NEGR1, NEUROG2, NF2, NGDN, NHP2, NME7, NOC3L, NOCT, NOS1, NPRL3, NR4A2, NRCAM, NRXN3, NTAQ1, NUP205, OCIAD1, OGG1, OSBPL8, OXCT1, PA2G4, PABIR1, PACSIN2, PAH, PALS1, PANK4, PAPOLA, PATL1, PAX3, PAX6, PBX1, PCBP3, PCDH15, PCF11, PCGF3, PCK2, PCYT2, PDE1C, PDSS2, PDZD8, PEX11G, PGGHG, PGGT1B, PGM1, PGM3, PHAF1, PHLDB1, PI4KB, PIGU, PIK3C2A, PIK3C2B, PIKFYVE, PITRM1, PIWIL1, PLA2G12A, PLAA, PLD2, PLD3, PLEKHH2, PLG, PLIN3, PLK4, PLXDC2, PNN, POFUT2, POLQ, PORCN, PPCDC, PPEF2, PPIL2, PPM1B, PPM1E, PPP3CA, PPP4R3A, PPP6R1, PRDX4, PRDX5, PRKAR2A, PRKCD, PRMT5, PRPS1, PSEN2, PSMC2, PSMD9, PTGDR, PTK2, PTPN4, PTRHD1, QRSL1, RAB14, RAB3GAP2, RAB4A, RAB8A, RANBP2, RAPH1, RASSF9, RBM10, RBM22, RBM42, RBM5, REEP2, RER1, RGN, RIC8B, RINT1, RNF13, RNF181, ROBO2, RPIA, RPL36AL, RPLP1, RPP25L, RPS3A, RPSA, RSBN1, RTCB, RUFY3, RXRA, SACM1L, SAMHD1, SARDH, SARS2, SASS6, SBK1, SCAI, SCMH1, SCO1, SCYL1, SEC14L1, SEC14L2, SELENBP1, SERHL2, SETDB1, SF3B1, SFSWAP, SGCD, SGPL1, SGSH, SH3GL1, SIK2, SLC18A3, SLC25A11, SLC25A15, SLC25A25, SLC25A51, SLC25A52, SLC35A2, SLC5A7, SLC66A3, SLC7A2, SLC7A3, SLU7, SMC3, SMC6, SMG6, SMPDL3B, SMU1, SNAP29, SNRK, SNTB1, SPACA5, SPACA5B, SPAG9, SPCS3, SPRED1, SPRTN, SRCAP, SREBF1, SRSF2, SSBP3, STARD3, STMN1, STX17, SUCLG2, SUSD2, SVIP, SYT12, TACR3, TAF10, TAF12, TAF8, TAOK1, TARS1, TBC1D22B, TBCC, TBK1, TBX20, TCAIM, TCF25, TCF7L2, TEC, TECPR2, TFAP2A, TFAP4, TFB1M, THOC5, TIMP2, TK2, TLE3, TM9SF3, TMEM167A, TMEM18, TMEM183A, TMEM184B, TMEM198, TMEM214, TMEM222, TMEM43, TMEM47, TMEM53, TMEM64, TMPRSS15, TMTC2, TNK2, TNPO1, TNS3, TONSL, TOX, TRA2A, TRAPPC11, TRAPPC4, TRAPPC6B, TRIM3, TRMT44, TRMT6, TRPT1, TSC2, TSHZ3, TSN, TSPAN6, TTC7B, TTN, TUBGCP2, TYMS, UBASH3B, UBE2A, UBE2G1, UBE2L3, UBE2R2, UBE4A, UBLCP1, UBQLN1, UBR2, UBXN1, UBXN6, UBXN7, UFC1, UGT2B4, UNC5B, USH1G, USP12, USP14, USP20, VAMP7, VAV2, VEGFC, VPS13D, VPS25, VPS29, VPS33A, VPS35L, WARS2, WDHD1, WDR55, WDR70, WDR91, WNT4, WTIP, WWOX, XDH, XPR1, YME1L1, YPEL5, ZDHHC3, ZFR2, ZMAT5, ZMPSTE24, ZMYM4, ZNF207, ZNF423, ZNF800, ZNFX1, ZNHIT1, ZW10
